Paper: PMC10982913
Source: Rummagene, which extracts columns of genes from supplementary tables. Genes are given as human symbols even where the study used another organism, and not in the table's order.

Column: jss-10-01-120.nxml-Table_3-Root
Genes (6): C7 C6 C4A C3 C2 C5
